Paper: PMC6558231
Gene lists read by software from the paper's tables and supplementary files (Rummagene). Names were converted to human gene symbols, whatever the organism studied; row order is not kept.

Column: mmc6.xlsx-only3UTR_1-Gene_Name
Caption: Filtering using these criteria yielded a list of 156 genes (**Supplementary Table 2**)  Supplementary Table 2Genes that matched the criteria of a correlation coefficient of <0.5 in the gene body and > 0.5 in the 3’UTR in at least 1 tissue type
Genes (155): HOXC11, SHISAL1, SLC16A5, IKZF1, CD300LB, NFIX, CCBE1, KDM6A, GSTO2, ZIK1, ST6GALNAC3, NT5E, DLGAP2, RASGEF1C, C1orf115, GREM2, PLCL1, FPR1, ZNF844, ADGRG5, BTC, GIMAP4, MICA, LRAT, SIGLEC5, EDA2R, ADGRE1, LOC391322, RTN4RL1, HLA-DOA, VAX1, RIN3, RANBP17, CLCN4, KCNA1, FMOD, CYP4V2, PAX9, GNA15, ZNF470, RAB11FIP4, THSD4, BNC1, SERPINA3, SPATA6, PGAP4, GASK1A, FCER2, VAV1, ZIC1, SLC7A4, NR2F1, ZNF69, DOK2, B3GNT3, PIK3CG, KHDC1L, LRATD1, PNMA2, KCNMB4, E2F7, HOXB9, KCNJ12, CLEC4D, GABRE, UBE2QL1, MAL2, SLFN5, HNF4G, SIGLEC1, CRTAM, ZNF254, SLC5A1, PIP5K1B, ZNF418, ZC4H2, TBX18, MSN, ADAMTSL3, TRIM68, HLA-DPA1, GSTT1, KCNC3, ZNF615, STC2, FAM110B, NKX2-8, TMSB4Y, RUBCNL, SIX2, HOXA13, OSR1, ABLIM3, CBLN1, PWWP3B, TMEM200A, MRAP2, ZNF134, ZNF879, OTX1, MTMR9, KLHL6, DLX3, TMEM273, SDR16C5, UCHL1, SH3BGRL2, HOXC8, PKHD1, TIMP2, LIN7A, HACD1, GPR55, IRF4, PIMREG, KCNG1, TTLL2, HLA-DQA1, HSPB8, CHODL, TCF15, KBTBD11, CD300A, SELENBP1, FOXK2, ISL2, PABPC4L, CHST1, LCP1, PAQR8, NPTX1, XK, FAM78A, ITK, GLYATL1, IGSF9B, DYNLT5, ZIC5, ZNF563, ASB2, HERC5, SECTM1, HAVCR2, ZNF91, ZNF677, POU4F1, VPS37D, GIMAP1, NPY1R, CLMP, BRINP2, MXRA8, CPE, GMFG, SYT7

Column: mmc5.xlsx-Alltissues0_5-BLCA
Caption: 590 genes exhibiting a correlation coefficient of >0∙5 between 3’UTR methylation and gene expression (**Supplementary Table 1**)  Supplementary Table 1List of all genes that had a correlation coefficient of >0.5 between 3’UTR methylation and gene expression in at least 1 tissue, listed by tissue type
Genes (586): ITGAL, GABRB2, FOXK2, ZNF862, EN2, FMOD, COL12A1, NAV3, TBX5, C11orf21, SNURF, ZIC5, TGFB1, FREM2, SLC16A7, SELENBP1, DLG2, PLCL1, HOXB9, TSHZ2, AJAP1, KCNS3, MLPH, FGF13, SERPINA3, KATNAL1, ZNF418, SMOC2, LIN7A, PTGER3, KBTBD11, CASP4, CDON, SLC7A4, CPPED1, RIN3, CHST15, CHL1, CLXN, SALL4, OPRL1, PRLR, ABCA3, PCDHAC1, CXCL12, RUBCNL, MGAT3, GALNT17, PTP4A3, TMSB4Y, CADM1, TGFB2, CD320, CDK14, NRG1, ARSJ, ZNF502, CLIC4, TCF15, HLA-DOA, PDX1, KHDC1, UBE2E2, PCSK6, RBM24, PAQR8, CUZD1, GABBR1, SOX5, CD40, TREML2, SETBP1, IGFBP5, TRPS1, STK32C, PIK3CD, PAX9, SBK1, DLX3, ISL2, ZKSCAN7, VWA5A, RAMP1, HSPA12A, L1CAM, RPS6KA2, PEG3, IGF1, SLC44A4, SEMA6D, SLC26A7, PCBP3, FOXL2NB, DRC11, OTX1, CHST10, FGF14, SNCA, ADGRA2, ABLIM2, ZNF470, PALM3, GHR, KCNA6, HOXC8, PNMA8A, DOK2, THSD7A, TRHDE, DPYSL2, APBB1IP, BEND7, KCNK15, EPHB1, ATP10B, LDLRAD4, LILRA2, TMEM273, KCNG3, GYG2, PTPRN2, SPECC1, CYP3A7, FAM78A, PEG10, CD33, PLA2G4C, HOXC9, IL15RA, SERPINA5, ABCA2, ADRA1A, DPYSL3, ASB12, ADAMTSL5, CPA3, TBX18, HS3ST3A1, PLXNA4, ADARB1, LPCAT2, ST6GALNAC3, SEPTIN5, ZG16B, DKKL1, SCD5, ASB2, RIMS2, BOC, SLC8A1, TLX1, GRB10, RASGRP2, ZNF44, GFPT2, ADPRH, HLA-DPA1, OXCT1, C12orf75, GFRA3, RADIL, GPR158, EIF1AY, PPP1R9A, LRRC2, TLR4, ENTREP2, PRTG, GCSAML, PCDH9, PID1, SHISA3, FAM171A1, CDK6, ST6GAL2, AXL, TTLL2, NRROS, PKDCC, P2RX5, TAP2, COL6A2, GPR12, PCDH7, ZC4H2, PELI2, PROS1, ZNF229, FSTL1, ZNF467, B3GNT3, BACH2, TIMP2, AASS, DIRAS3, FBXL7, CALCB, SYPL2, PGAP4, ITK, RASGRP4, ADAMTS17, OSBPL6, TNFRSF19, OLFM1, ADD2, DTNA, TPSG1, CDV3, SIGLEC5, KCNQ1, CD300LB, ANO5, EDA, SLC5A9, MEDAG, ADAMTSL3, TMEM108, PTCHD1, INA, MYOCD, GALNT14, FEZF1, UNC5C, VAV1, NCAM1, SHISAL1, ZNF69, ESPN, ZNF879, EPB41L3, C1S, C1orf115, SIX2, GPC4, AMOT, DLL1, HOXD10, BNC1, CREB5, ITPKA, CRISPLD1, IGSF1, ADH1B, RAB11FIP4, BTC, KCNAB2, LY6K, TRIM36, SLITRK4, KCNG1, HHIPL1, SPOCK1, EMX2, ZFP28, NEO1, CD37, LAIR1, TSPAN12, XK, LARGE1, SNRPN, GNG7, PROX1, UBXN10, KCNA1, RIMKLB, RASA3, SSTR5, PTGIS, SCML2, TSPYL5, CLIP2, GYPC, DPF3, ZNF135, PAM, EPB41L2, DZIP1L, ABLIM3, PLCL2, NLRP3, BCL11A, TCF7L1, CERS3, CLMP, DCHS2, DCLK1, ADORA1, STARD8, SV2B, GIMAP8, HS6ST3, EIF5A2, MAP9, NT5E, CHST8, B4GALNT3, PANX2, TWIST2, PDE9A, EEF1A2, DOK7, PRDM16, KHDC1L, LRRN2, SEMA5A, MICA, HOXC6, MCF2L, HYCC1, HOXC10, CACHD1, ADCY2, NR3C1, FAM110B, HNF4G, RRAD, LRRC3, RAB34, C6, ITM2C, CTSF, UNC13D, BRINP2, KRTAP5-9, LYLDT1, SOBP, CACNA1H, CERS4, TESC, ACOXL, GRIN2A, IKZF1, GLI3, GAS7, ATP10A, RTN4RL1, HOXC13, SLC22A3, ARK2C, OPCML, MAGEE2, IFI44L, STXBP1, GASK1A, SGSM1, DOK6, PLAGL1, TUBB3, PCDH19, VPS37D, TCP10L, DLX1, CNTNAP2, ST6GAL1, HACD1, NKX2-5, WSCD2, PCLO, GIMAP1, ZNF667, CCND2, CHP2, TMEM200A, CLCN4, SHISA9, PCSK9, FXYD1, LDLRAD3, SLCO4A1, SCNN1G, SIGLEC6, MYO1G, IGSF11, ADGRB2, NFATC1, KEL, SHANK2, ZNF385B, OR13A1, EYA1, UNC5A, FAM78B, VSTM4, PAK3, PIP5K1B, TSPAN18, FGFR4, SCN3B, DAB1, PPM1H, TDRP, MNX1, UBD, ICA1, TRPV4, ADGRD1, HIF3A, SLC7A8, DLX6, MATK, SPI1, DNAJC15, KCNMB1, TRIB2, SH3GL2, RHBG, CRISPLD2, CACNA2D1, GFRA1, LRAT, TLR6, PNMA2, SECTM1, CASP1, STX2, JAKMIP3, KSR2, PLPP2, SPEF2, CAPN6, GIMAP4, DGKG, SDR16C5, GLB1L2, FMNL1, IGF2, NOVA1, VNN1, CADM3, NPY1R, NKX2-8, DDX3Y, PLAAT5, FKBP5, CYP2U1, TRMT9B, CERK, KCTD15, PRELID3A, BMP2, CYP2S1, ZSCAN18, MN1, LEPR, KCNQ5, SYT7, L3MBTL4, SDK1, EMP3, NXN, VENTX, RANBP17, WFDC13, SPATA18, ACSS3, MAPK8IP1, ZFP3, SIRPA, MMP16, SYT11, CCBE1, RASSF2, DCLK2, ALDH2, CDCA7L, ADGRG5, PWWP3B, SFRP1, BICC1, FOXP2, BCAN, IFFO1, GPRC5C, PDLIM4, ALKAL1, MAPK4, EDA2R, SH3TC1, LILRB5, CYP26B1, MAGI1, HOXB13, GFRA2, SHISA2, FCMR, SHOX2, KDM5D, HUNK, ADCY9, NRXN3, ALDH1L2, PRDM6, ZIK1, NPTX1, MRO, ZBTB46, FSTL4, WASF3, GPC6, SUSD5, CDKN2A, SLC2A14, AGMO, IL5RA, PMEPA1, PMP22, STC2, NPAP1, FGFRL1, ICAM1, MSX1, HOXC11, MSRB3, BNC2, ZNF662, SHC2, ELMO1, TP73, CPE, SERPING1, TFEB, MXRA8, FLRT2, TBXA2R, PRIMA1, NLGN4X, CMKLR1, IRF4, DISC1, EVC2, C1QTNF1, PTPRM, ZNF491, SEPTIN6, MFNG, TMEM169, RAB3IL1, WSCD1, CBFA2T3, RET, IGSF9B, PCYT1B, MYOM2, POU4F1, SH3KBP1, FBLN2, ZNF677, SAMD9L, ROR1, HSD17B2, ADAM33, B3GAT1, DLX5, CYP8B1, TNFSF9, RGMA, NFASC, TRIM58, CNTLN, SH3GL3, TOX2, GABRB3, ODAD2, BIN1, HPGDS, BAHCC1, MSN, RRAS, ARHGAP28, KIF26A, KCNC4, HSPB8, CCDC102A, COPZ2, SGMS2, SACS, KLHL5, DOCK2, SCN1B, KCNJ12, SLC4A8, EYA4, PGBD5, MISP

Column: mmc5.xlsx-Alltissues0_5-BRCA
Genes (172): FAM78B, UBASH3B, SHOX2, TNFRSF8, MYO1G, IGSF9B, FAM171A1, THSD4, SHC2, NXN, TBX1, PIP5K1B, CA8, UBXN10, ADGRG6, GRM6, GPR55, KNDC1, FAT1, SLC29A4, BACH2, ASB2, ITK, GLT1D1, BIVM, SDK1, RIMBP2, B3GAT1, CHST8, DOK7, ZNF135, OCA2, CACNA1H, OLFM1, ZNF667, CADM3, SIRPB1, GABRE, ATP2B2, CHODL, OTX1, TCF7L1, ELOVL2, WSCD1, KCNH8, ADCY2, MSN, PID1, KCNC3, GABRB3, ZIC2, GP2, SDR16C5, L3MBTL4, GALNT17, MSRA, DIRAS1, PLAGL1, ZNF470, HSPB8, SFRP1, PCOLCE2, BCL11A, GYPC, PNMA3, IL22RA2, ASPH, ITPKA, JAKMIP3, TMEM273, MCTP2, FLI1, GAL3ST2, SLFN5, VSIG10L, ABLIM3, OSBPL3, BOC, PEG3, VAV1, C17orf75, GSTT1, ZNF879, TRMT9B, SLC25A27, NPTXR, C19orf18, EYA1, ZNF229, KCNA1, DLGAP2, PLAAT5, PLCH1, AGAP2, PTPRN2, ZMYND10, CDK6, KCNJ2, EEF1A2, FOXK2, RASIP1, GASK1A, C10orf90, PLCL1, ZFP28, PTPRM, KCNA6, CLXN, MRAP2, NKX2-5, ITM2C, SPI1, TRIM68, HLA-DRB5, WASF3, PLA2G4A, LDHB, PGAP4, RASGEF1C, FXYD1, ACE2, ANO5, FMNL1, C11orf21, MNX1, BAHCC1, ZNF677, HOXC13, CLMP, WSCD2, NLRP2, NLGN4X, TNNT1, PRSS16, CLCN4, DCHS2, KIF1A, CAMK2D, MGAT5B, SLC44A4, PRNP, CBFA2T3, PDLIM4, CBLN2, PCBP3, GFRA1, LRAT, AMH, HOXB13, EPHB1, PRDM16, ZC4H2, HYCC1, ZNF559, SHISA9, TRIM58, ZNF662, STOX2, XKR6, PIK3CD, SYT7, CCM2L, JHY, BMP2, ZIK1, GLB1L2, VWA5A, RPS6KA2, TMEM74, ADGRD1, TGFBR2, SH3KBP1

Column: mmc5.xlsx-Alltissues0_5-CORE
Genes (115): PDLIM4, KLHL3, IGF1, CRIP2, PNPLA3, EIF1AY, CPE, SPOCK1, PCLO, TSPAN18, NRXN3, ZNF347, LAMP1, SNURF, BAHCC1, CERS4, KDM5D, FSCN1, UCHL1, GABBR1, GSTO2, DCLK2, PIK3CD, ITGAL, TIMP2, SECTM1, ZNF793, C2CD4C, NRP2, UST, SIX2, CD1D, IKZF1, ZNF879, SLC44A4, RGL3, ALOX5, STC2, TMSB4Y, DOCK2, GNA15, CADM3, KLHL6, SOBP, ANKEF1, DOK2, ZEB2, MTERF1, TGFB1, HOXC6, PLA2G4A, CARD11, DGKG, HCN1, LRRN2, ZNF773, KCNA6, PAX9, DDX3Y, FGF9, GRM8, SPI1, VSTM4, SEMA6D, MRAP2, UNC5A, NR2F1, FBLN2, CUL4A, CPLX2, WASF3, MXRA8, SYT7, SHISA9, OIT3, CSNK2A1, ITK, SLC7A4, KIF26A, ADGRA2, RDX, SPAG16, SNRPN, PTPRN2, ENTREP2, ABCA3, ZNF813, RYR2, EMP3, PRDM16, CDO1, OAS2, VAV1, DCDC2, RIMKLB, NKD2, SDR16C5, PPP1R9A, ZNF304, ABLIM3, SBK1, SLC16A7, UBASH3B, CTXN1, STX16, LIN7A, SOX8, CCDC170, SHISA6, WWTR1, ZIC5, VCAM1, ZNF134, MYO1G, OTX1

Column: mmc5.xlsx-Alltissues0_5-HNSC
Genes (187): HACD1, SBK1, IKZF1, CHDH, HOXA13, MGAT5B, FXYD6, CLMP, TSPAN18, NLRP2, ADD2, ZNF239, AMOT, TRMT9B, ZNF701, GPR158, LRRN2, ZNF468, MAPK8IP1, ZNF563, CACNA2D1, HERC5, SH3BGRL2, ENPP4, PANX2, TOR4A, ZNF91, ZFP3, RIMS2, MAP9, PRIMA1, EIF1AY, APOBEC3F, HOXC11, SOBP, MRAP2, GLCCI1, HOXC6, SLC22A3, ZNF135, ZNF625, GASK1A, HOXC10, CDO1, HOXB9, SPATA6, FOXL2NB, PCLO, ST6GAL2, STC2, OAS2, SECTM1, RIN3, PIK3CG, KCNMB2, TSPAN12, RASIP1, ZNF493, SIX2, ABCA3, PCDH7, AGAP2, UBE2QL1, ZC4H2, SPIN3, NEFM, GPC4, SFRP1, DLX1, KDM5D, SHISAL1, BTC, CYP4F11, CHFR, C11orf21, ICA1, JHY, ZNF853, VAX1, CD200R1, ELFN2, HOXB13, DLG2, HOXD10, GYPC, TMEM71, ABLIM3, ADORA1, BTNL9, NLGN4X, GRM7, PDE9A, ZNF329, CADPS2, ARHGAP28, RTN4RL1, PELI2, ZNF347, NT5E, PID1, FAM110B, ZEB2, FAM171A1, DLX6, ZFP28, CYP4V2, SERPING1, HLA-DOA, FAM78A, ZNF470, ZNF709, IGFBP6, SHOX2, VAV1, HOXB6, L3MBTL4, ZNF813, FBXL17, ZIC1, EPHB6, ITK, TCF15, DRC11, ZNF254, ZNF667, DDX3Y, SIGLEC1, PEG10, IRX6, LCP1, LHFPL1, EYA1, NKX2-5, GSTM4, APOBEC3D, RANBP17, KCNC3, SPI1, WSCD2, WNT5B, ITPKA, CDKN2A, PPFIA1, NCF4, CTTN, PBX1, CUZD1, ADGRE1, EYA4, COLGALT2, EN2, GLB1L2, EPB41L2, ZNF844, LRAT, IGSF9B, STAC3, ARHGAP24, IGSF11, PGAP4, MISP, SPOCK1, PAX3, XK, FAM78B, ZNF614, ZNF615, ZIK1, ST6GALNAC3, PLCL1, AJAP1, TMSB4Y, ABCA2, TNIK, PRLR, GRIN2A, ZNF879, DOK2, KCNG1, CHL1, PLPP2, ZNF793, CHRDL1, CCBE1, PCDH19, JAKMIP3, SH3KBP1

Column: mmc5.xlsx-Alltissues0_5-KIRC
Genes (33): IRX6, EIF1AY, ZIK1, CD37, GNA15, NDRG2, SIX2, DDX3Y, PPM1A, ZNF135, TFAP2A, PBX1, FMNL1, ASB2, SPI1, MAL2, ANO5, HLA-DRB5, SRGAP3, ITGAL, RASIP1, LCP1, MYO1G, KDM5D, TRIM15, NLRP3, TMSB4Y, AGAP2, MTFR1L, ARSD, CACNA1C, PTPRN2, VAV1

Column: mmc5.xlsx-Alltissues0_5-LUAD
Genes (146): ABLIM3, PIP5K1B, JAKMIP3, SIX2, CEACAM21, LAIR1, ZIK1, ADAMTS17, ADGRD1, IRF4, HOXC13, NRP2, PNMA2, STC2, TPK1, KCNQ1, RIN3, EEF1A2, IKZF1, DAAM2, HSD17B2, DRC11, LRAT, LCP1, CYFIP2, EN2, PROX1, ZNF677, RYR2, TMSB4Y, MNX1, CA8, HAVCR1, HLA-DQA1, SHOX2, DDX3Y, DMRT2, NRXN3, MXRA8, KDM5D, DLGAP2, ITK, KIF26A, C1QTNF1, PNMA8A, KIF6, EDA2R, PKP2, EDA, GYPC, EIF1AY, MGAT3, KCNA6, GSTT1, PDX1, KLHL6, ST6GALNAC3, HSPB8, ZNF470, GABRB3, HOXB13, PGAP4, MRAP2, SATB1, PGBD5, JHY, OAS2, DPP10, MYOM2, GRAMD1B, PBX1, TRPV6, PRDM16, DCDC2, FAM110B, MICB, CPPED1, GALNT17, ZNF667, PWWP3B, CBFA2T3, TWIST2, PTPRN2, SLC44A4, FMNL1, ZNF879, AGAP2, SLC5A1, MSRA, NLGN4X, SEZ6L2, SOX8, WASF3, HOXB7, NPY1R, HOXA13, SEMA6D, HOXC6, EPHB6, TNFRSF8, HOXC8, NFIX, DLX3, GAS7, ZC4H2, CD82, GRM6, SETBP1, TMEM132D, ZNF135, PRLR, ADCY9, PEG3, AUTS2, FAM171A1, LRATD1, SDK1, ZIC2, ADAMTSL5, HOXB9, LRRC3, ADORA1, DLX6, NPTX1, TRPS1, PNMA8B, XK, SHC2, GASK1A, HLA-DOA, TNFRSF18, KLK11, NLRP2, PDLIM4, PLA2G4C, IGSF9B, HIF3A, KCNH2, SERPINA1, OLFM1, SLC6A3, CD33, HOXC9, ANO5, SYT7, TCF7L1

Column: mmc5.xlsx-Alltissues0_5-LUSC
Genes (253): PDE9A, STK32C, NPR3, GYPC, MRAP2, OAS2, CACNA1B, ZSCAN18, KLK10, DMRT3, ZMYND15, RASSF2, CBFA2T3, TBX18, ANO2, NPTX1, CCNA1, TRMT9B, ZNF665, GABRB2, CRIP2, ANO5, FMOD, TRMT6, MXRA8, HCK, ZNF879, SOST, SPATA6, CACNA1C, ZNF844, ZNF347, GLB1L2, SEMA6B, TASL, UBASH3B, TOX2, PPP1R9A, MNX1, ADD2, NKX2-5, FAM78A, PRLR, EYA1, CADM1, ST6GAL2, TPK1, SHANK2, CCND2, HOXC11, HLA-DPA1, VAX1, FIGN, ABLIM3, RBP7, SH3KBP1, XK, HOXC10, BMP2, SGSM1, SDR16C5, HACD1, GRAMD1B, HAVCR2, NECAB2, RFLNB, MATK, ADGRE1, LAIR1, CD300LB, ZNF662, DTNA, ZNF69, FOXL1, HOXB13, SPTLC3, NLGN4X, PANX2, ZFP3, CCDC127, MFNG, DUSP22, PMEPA1, CDKN2A, DOK7, GLT1D1, ZNF763, AJAP1, TSSK6, ZNF439, EMP3, PEG3, C1QTNF1, CDC42EP5, CALB2, LIN7A, PAX1, ZNF677, SEMA6D, ST6GALNAC3, DOCK2, EDA2R, TAFA5, SEMA5A, VWA5A, SEPTIN5, CACNA2D1, TIMP2, ZNF649, EPHB6, HOXA13, MEF2C, CHL1, ATP10A, ZNF701, ZNF229, PEG10, GNA15, HOXC6, ZIK1, FBXL7, HSPA12A, JHY, DDX3Y, WDR86, SDSL, FAM110B, ZNF625, RPS6KA2, WSCD2, GLI2, DLX6, CA8, NRXN3, PRTG, ABCC5, ZNF493, WASF3, ADPRH, KLK11, MSRA, KDM5D, GJD3, ZNF610, ZNF254, SHISAL1, HLA-DOA, TMSB4Y, TSPAN12, LILRA2, EVA1A, MICB, KIAA0040, HSPB8, FMNL1, PID1, LCP1, FGF13, SPECC1, BARX1, EN2, MSX1, HERC5, NLRP2, PIP5K1B, LCE1C, GALNT17, CYP4V2, SHC2, PLA2G4C, HOXA11, CA2, DLX1, ZNF135, RIN3, PROX1, ZNF329, ITK, TCF7L1, TSPAN18, FOXL2NB, ZNF239, EN1, HNF4G, SEC14L4, DCDC2, ZFP82, PIK3CG, PPP2R2C, TMEM200A, KLHL24, DPP10, ZNF91, FAM171A1, ZNF853, CPLX2, SIGLEC5, SIX2, HOXB9, GAS7, KCNH8, ZIC1, HOXC13, EIF1AY, TLE6, MLPH, WSCD1, KCNG1, ZNF667, SHOX2, THSD7A, PTPRM, HLA-DQA1, PDX1, KCNMB1, TWIST2, L3MBTL4, KCNA6, GASK1A, PLCL1, ZNF418, PRDM16, FOXL2, IKZF1, ZC4H2, JAKMIP3, CLEC4D, OTX1, CMPK2, ULBP1, CD33, FEZF1, ZNF470, RNF182, TCF15, EDA, OLFM1, NCF4, SNAP25, RUBCNL, ISL2, TRPC6, RGL3, SIRPB1, ZFP28, NCAM1, IFI44L, SNRPN, CEACAM6, PNMA2, ZNF563, LRAT, POU4F1

Column: mmc5.xlsx-Alltissues0_5-PRAD
Genes (119): ALOX15, CERK, DRC11, GJD3, BEND6, CHD5, AMPH, RASIP1, JDP2, MNX1, SNAP25, VWA5A, C22orf23, TBX1, FMNL1, AGAP2, ZIC2, NDRG4, HOXC5, TRPC6, WIPF1, SLCO3A1, FAM78B, ALDH1L2, PGAP4, SCRN1, OLIG1, TGFBR2, SV2B, RYR2, DLX2, DCHS2, CPLX1, PLCL1, GPRC5B, TAFA5, CLVS2, NRG1, TIMP2, TWIST2, AMH, UCN, SLC6A3, LSAMP, SAMD12, GABRA3, NLRP14, SECTM1, GABRE, CASP1, ZIC3, HOXC6, TPM1, ZC4H2, ARSF, SRD5A2, PRSS16, LRFN1, ZNF467, S100A16, CACNA1B, PDX1, YBEY, RBFOX1, MECOM, CD40, RAB38, PEG10, NKAIN1, DUOXA2, ASPA, ZNF135, MICA, ZIC5, PAX1, WT1, OTP, GSTO2, GJB3, CLXN, PDLIM4, PWWP3B, HS3ST4, TSHZ3, SPI1, EN2, KCTD9, NRP2, VAX1, FEV, JHY, NKX2-3, IL27RA, PIK3CD, SHISA9, APP, PKNOX2, HSPA12A, PEAK1, LAMP3, BEX1, HLA-DRB5, PNMA8A, ZNF662, VAV1, GPR158, SLC16A5, TMSB15B, ASPH, GNA15, EYA4, FXYD1, ONECUT2, CLMP, SOX8, KNDC1, IKZF1, RIMBP2, THSD4

Column: mmc5.xlsx-Alltissues0_5-THCA
Genes (48): SIGLEC1, ITK, ZMAT4, WSCD2, CBLN1, FMOD, SHOX2, ITGAL, DDX3Y, C11orf21, SLC39A14, DPP6, CACNA1C, ADGRV1, ESPN, KDM5D, DCLK1, PLEKHA4, WIPF1, LCP1, FMNL1, HOXB4, SLC5A8, ZNF536, LOC391322, TMSB4Y, SPI1, GNAI1, OSR1, SFTPC, CDKN2B, C1R, ARSD, ZEB2, MYO1G, ABCB8, PDLIM4, IFNG, CD37, NLRP3, GSTT1, MAP6, KLHL3, AGAP2, FAM167A, FOXA1, APBB1IP, EIF1AY

Column: mmc5.xlsx-Alltissues0_5-UCEC
Genes (177): MNX1, RIN3, HIF3A, SLFN11, BTNL9, STK32C, DPP10, THSD4, MXRA5, TCF15, RADIL, ZNF311, SLC44A4, RTN4RL1, AMH, DLG2, NLGN4X, SATB1, SHISA9, SNAI3, ZNF667, SHC2, FBXL7, VAX1, DOK7, GABRE, XKR6, SULT4A1, KCNS3, ADCY9, OAS2, NPY1R, TBX1, GPR158, GNA15, SDK1, ZC4H2, GAS7, CD40, LCN10, PTPRN2, MLPH, HRH1, SLC29A4, MYO1G, NPTXR, INA, MRAP2, CACNA1B, SEPTIN5, SLC19A3, OCA2, PRDM16, CACNA1H, ABCA3, NBEA, RASGEF1C, RRAS, DPP4, DMRT3, PGAP4, ADARB1, SCN11A, UBE2QL1, TMEM121, TRPV4, GLYATL2, ROBO3, PLXNA4, ATP2B2, FAM110B, SETBP1, AGAP2, NFATC1, HSPB8, FIGNL2, SPIRE1, OTX1, ASTN1, ADD2, NALF1, KCNG1, SLC5A1, GPC6, GLB1L2, DOK5, EPHB6, GLYATL1, COL26A1, GALNT14, THNSL2, TRPV6, TENM4, GAMT, ACSS3, TRIM58, AASS, CHL1, B3GNT3, LDAH, GABBR1, MYOM2, SBK1, CACNA1C, PAX2, FMNL1, PKIA, GAL3ST2, SECTM1, MCTP2, NT5E, SPI1, NLRP2, PYY, TAFA5, SLC16A5, CTNND2, PKHD1, VAV1, PGBD5, RASA3, CYP2B6, ZIK1, PDGFA, KBTBD11, TOX2, BAHCC1, MAPK8IP2, HOXC6, ZFP3, ISL2, PEG3, GSC, SGSM1, HOXB13, GABRG3, KCNH2, CYP2S1, KCNJ12, GRIN2D, WSCD1, CEACAM21, SHISA6, PTPRM, NRXN3, MB21D2, KCNA6, ADAMTS17, GATA5, ADAMTS19, LRAT, WASF3, TMPRSS13, CLIP2, DTNA, KCNK15, PNMA8A, TNNT1, NRN1, FCHO1, CHST1, TRIM4, MEGF6, ZNF135, TGFB1, GLI3, CUZD1, PLCL2, HLA-DOA, PAX9, TFAP2B, TBX18, GREM2, ARHGAP24, ADAMTSL5, LRRC3, L1CAM
